Paper: PMC11512102 (part 4 of 5)
Gene lists read by software from the paper's tables and supplementary files (Rummagene). Names were converted to human gene symbols, whatever the organism studied; row order is not kept.

Column: dmm-17-052000-TableS1.xlsx-v7-static-Embryonic_Ciliome_human_gene_symbol
Genes (1002): LRGUK FAM81B CCDC74A CDHR3 CFAP43 TRAPPC3 HYDIN DISC1 RUVBL1 NHERF1 RILPL2 USP14 PSMC2 CILK1 ODAD4 PRPF38A USP39 CLIC6 PIN1 KCNJ16 TUBB2B GUCY1A2 GPR157 ATG7 IFT70A RAB11FIP3 SLC22A4 CCDC88A TEX9 GSN RPGRIP1 USP33 USH2A SNTN ODAD1 OSBPL1A CCDC28B HERC2 ROPN1L UBXN10 CALML4 TUBGCP6 RACGAP1 TACC2 RAB23 CDK20 ZNF474 CETN2 GDF5 RSPH3 DNAI7 IFT43 KATNIP IFT172 EFHC1 CDC14A TRIP11 EML1 CUL1 DNAAF5 GALR2 AKAP4 DYNC2I1 PDE1C SLC47A2 FOXP1 WNK1 CNTRL HSP90B1 RFX3 DYNLT2B DNAI1 TUB STRC IFT46 MCHR1 FAAH TPPP2 LRRC43 CIMAP3 CFAP36 DNAAF2 TRANK1 EVI5L TRIM3 DNAI2 DNAL1 DCTN1 SAV1 TTLL1 AGTPBP1 PKD1L1 GLIS2 CCT2 PRKAR2B PACRG CCT5 KIF3A STK38L GNAT2 FAM229B DRC1 PTCH1 RAB28 INVS DNAH14 DMD SKP1 RHO PKD1 IFT57 ANKS3 MYB ATP2A2 AKAP9 MX1 DCTN2 RPGR IFIT3 SLC27A2 NUP93 CLDN2 CHD7 LRP3 SF3A1 TCTN3 ABLIM3 ANK3 PEX6 BBS5 CFAP57 ENPP5 RAB10 CBX5 SORBS3 SEPTIN9 APOO HYLS1 PFN2 PRPH AVIL RFX2 PHTF1 WRAP53 GSK3B NEK2 CNGA4 DNAH1 STX3 CCT3 PDE6G TTLL11 PKD2 CYRIB ANKMY2 KATNAL1 ATAT1 OR51M1 PKHD1 CLGN FAM216B EFTUD2 PGK2 EXOC6B ADGRV1 IFT56 BIRC5 UBQLN1 PDZD7 PDE6A EFHC2 WDR47 DZANK1 POR NPHP4 TTLL4 SEPTIN7 MS4A5 ATF3 RGS22 NGFR TTLL6 PPP5C CERKL GNAS CCDC14 EXOC6 SLC2A2 ADCY3 NEK4 MYH10 PLS3 CFAP44 DRC4 WBP2NL DPY30 PCNT NUP107 TMEM138 SPATC1 TNPO1 CUL2 CSNK1G1 SEPTIN6 HTR1B BBS1 CEP126 IFT81 CENPF ULK3 PRKN WDR35 SPEF1 CFAP210 MAPRE3 CCDC170 TCTN2 RGS3 PCDHGA6 SLC4A1 DNAH3 AKAP14 PROM1 TEKT4 PRKAR1A NDE1 ADAMTS8 TMT1A GPR20 ABCC4 LCAT SRRT TEKT1 ELOVL4 TMEM237 IFT122 KLC3 ATP8A1 CAPS ENAH CC2D2A RAB11A GPR161 PPP2CA DNAH12 MORN3 RSPH9 KIF5B NBEA IQUB HADH TUBE1 PRPH2 PPP1CA ZIC2 TTC12 PCDH15 ATG3 AGR3 CEP70 AHI1 RAPGEF2 CEP41 PSEN1 PKIG TUBA1C SNRNP200 VHL OPRL1 MKS1 AK7 PTGES3 VPS35 CCDC18 PHC1 ATG14 TULP3 HTT KCNQ1 RAB11B BEST2 RAN MAP6 OPN1SW HYAL3 PLK1 TULP2 BBOF1 INPP5B TSPEAR EHD1 HDAC6 SAXO2 CFAP52 TBCE CNGA1 ASPH IFT54 CAV1 CYS1 ARIH1 CEP76 OR2Z1 KRI1 BBS7 GLIPR2 FAIM PRKAG2 KIAA0586 EXOC4 MKKS BBS9 TTC21A TUBB3 CEP104 RIIAD1 PRPF31 GPI TOGARAM1 HSPA4L SPICE1 RPGRIP1L DNAAF1 UNC119 TTLL5 E2F4 CCDC22 OSCP1 DRC11 MCRS1 KPNB1 CFAP65 RIPOR2 CCDC191 ARF4 DRC3 ARL2 IFT74 TBX1 TEKT2 TTBK2 TRAPPC9 TCTN1 DRC7 GSTA1 CFAP70 SPATA6 TUBB4B ZNF423 SUFU DRD2 PPP1R7 DRC9 PIBF1 POC5 CLXN FOCAD ATMIN CIMAP1A RBKS COQ10A PLA2G3 PTK7 DYNC1H1 SELENOT ULK4 SHROOM3 CEP164 NUP37 SASS6 KIF27 ANKRD42 PRPF8 AK8 HSP90AA1 SPEF2 TUBB2A USH1G TMEM216 PSKH1 TBC1D30 GRK2 ODF2 PEBP1 STK36 MNS1 NUDC INTU GPBAR1 COPS8 CATIP CNGB1 MID1 ANKRD26 DYNC2H1 DYNLL1 PPP1CC BBS4 NEK9 ARHGAP35 B9D2 MAP1LC3B ARL2BP TP53BP1 IFT22 DYNC2LI1 DVL1 SNX10 SPTBN5 IFT80 MORN5 MITD1 CDKL5 EHD3 RANGAP1 RAB35 CTNNB1 LRRC23 SRGAP3 RFX4 CFAP263 DNAH6 MAPRE1 VWA3B ODAD2 TEKT3 PRKACB PRKAR2A ADCY5 SLC9B1 FIGNL1 RIBC2 SPA17 CEP192 JADE1 PTPN23 AP1M2 RBX1 ANKS6 TUBGCP5 ABCA4 PRAF2 RAB8A TBC1D31 NPHP1 NT5C3A EVC PARVA OFD1 LZTFL1 PIGS IFT25 AJAP1 SEC63 ECHS1 DDX6 EFHB DAAM1 SPAG17 HSP90AB1 PKP3 CCDC63 RNF26 CEP170 MYO5B FANK1 CFAP45 OCRL GNGT1 TCF4 TTLL8 CCDC112 NUTF2 SAXO6 ARMC3 CFAP221 CRX POC1B EXOC3 DNAAF11 POC1A BLOC1S2 CEP89 TUBA3E VMO1 CFAP126 AGBL2 STK39 APOBEC4 ALDH1A1 KATNAL2 RGS14 CABYR PIK3R4 NIN WDR5 UBE2B DNAH5 DNAI3 DPCD ETFA GALNT11 DNAH8 IFT27 CHD4 CDC27 NT5C2 CSPP1 HK1 GNB1L PIH1D2 CFAP100 ODAD3 AK5 TBC1D32 EFCAB12 PCDHB15 CLRN1 CHD5 NEK1 CCDC39 DYDC1 TRAPPC10 TCEA2 DRC2 CYB5D1 DNAJA1 UMOD HSPA8 KIF9 CFAP54 POMK STOML3 TBC1D7 TMEM177 TEX26 CPAP WWTR1 ATXN10 NME7 HMGB2 NME8 DRD5 CBY1 RIBC1 PAQR3 CCDC17 GLI1 HACD3 HABP2 PLPP3 SPTAN1 RP1 LRRC73 CFAP91 CNGA2 ELMOD2 CEP43 TMEM231 CARS1 INPP5E KIF19 ASPM RSPH1 GUCY2D STK33 ATP6V1C1 SFI1 NUP214 DRD1 CEP97 ABHD6 NTPCR DPYSL2 MST1 MAK FUZ B4GALT1 SEPTIN2 PTCHD3 DNAAF6 TMEM67 CEP63 FEZ1 DYDC2 CCDC172 RANBP1 RTTN CTNNAL1 NRXN1 KCNRG CCNQ ATP6V1B1 USH1C SLC25A31 WRAP73 CCDC61 NEK11 RABL2B CFAP251 SUMF2 DNAAF3 CNGA3 DYNLT1 CSNK1D TUBGCP3 ORC1 MYCBP PCM1 PIK3CG IPO5 TUBA4A RAB3IP RSPH4A CEP290 SPAG1 DSTN PLEKHB1 KIF3C CIBAR2 CRB3 LRBA IFT52 TSC1 CDKN2B RAB17 TULP1 PPP2R1A RP1L1 CFAP61 DLG5 TOPORS PDE4B MORN2 SYNE1 NOTO RAB36 IQCK NCK2 PRKACA STIL LRRC34 DNAI4 TTLL7 IQCH FBXO15 TTC17 EVC2 RP2 CCDC33 FOXJ1 DZIP1L DNAH2 CEP250 MT3 NOTCH4 PSMD1 PLCB4 SLC17A8 CEP135 WNK4 ZMYND12 SDCCAG8 OPN1LW CDK11A STOML2 CAPZB PPIL6 PDE6D MYO7A DAW1 GRK1 EFCAB10 PPP4R4 ARL13B DDAH1 TMEM232 GRXCR1 TSC22D4 ADAMTS16 IGBP1 CDK5RAP2 DYNLT4 SYNE2 CDK1 IFT140 GNAI2 BBS2 SPAG16 SAXO1 FLCN CEP350 SEC23IP KIFAP3 MLF1 RSPH10B CCP110 SCNN1A OSR1 IQCB1 AKAP3 KRT13 CAPSL PKHD1L1 LSM5 SHH TCHP FAM161A CKAP5 HNF1B LRP2 GDI2 TUBGCP4 CCDC78 UNC119B COMTD1 CCDC13 ARL6 RABL2A EEF1A1 PSMA6 SLC9C1 MCIDAS ADCK5 TOGARAM2 DDX59 USP36 GLI3 GPR173 CNGB3 DRC5 ZBBX TMEM218 WHRN RILP DNAL4 PARD6A NUP98 NUAK1 RAB3IL1 CEP72 HSPBP1 NEDD1 GLI2 CCDC40 PARD3 MYO5A LMO1 RALGAPA1 USP21 CNTROB TMEM107 GNB1 KIZ HTR6 BBIP1 HSPA1L IFT88 PPP2CB DYNLRB1 MAS1 PAM SPATA17 MARK4 SLC26A3 NPHP3 TTLL9 IQCE OSBPL6 ACTR1A DNAH7 NUP85 KIF24 RUVBL2 IFT20 SMO DCDC2 SLC9B2 B9D1 NUP62 CETN1 SF3B2 CFAP58 CDH23 ENKD1 CFAP47 LRP2BP NRBP1 ASAP1 CEP131 LSM2 P2RY14 MYO6 SCYL1 SAXO4 NEK8 CFAP20 ANO2 WDR19 C2CD3 MAL DNAH11 PTPDC1 TAPT1 NR1D1 KIF17 CLTC CDC5L DNAJA4 MOK TUBGCP2 KIF3B SLC75A1 KIF5A CEP83 TTC21B CNOT10 ZMYND10 ATG5 PSMD2 PABPC1L SQSTM1 STK3 TBCC TPRA1 SPATA7 FLNA USP9X PTPRQ GNAT1 CETN3 TRIM32 NUBP2 AWAT1 AK1 MAGI2 GUCA1A DNAH9 KCTD17 WDPCP CALCR PSMC5 RILPL1 ENKUR KIAA1217 SSX2IP PPP4C XPNPEP3 CEP162 ALMS1 PPID IFT38 DNALI1 TPPP3 KIFC1 RRAD BBS12 PAFAH1B1 CEP78 DRC12 SPAG6 TXNDC9 CCDC81 TTC8 CEP152 PPP1R9A MAP4 CDC73 AKT1 CFAP161 LDHC ARL3 YWHAE AKAP7 DRC10 PAQR5 CIB2 XIAP PKD2L1 CROCC CYFIP2 HAP1 UBA1 ACTR2 RSPH10B2 TUBA1B SCLT1 LRRC46 DNAJB13 NUBP1 POMGNT1 ROPN1 TTK CCNO SGPP1 AURKA CTDSP1 TTC29 TMEM80 CRHR2 ACTR3 CEP20 ANXA1 TSNAXIP1 KIF2A DZIP1 TRPV4 CPLANE2 CDC14B ELMOD3 MAP1A EFCAB7 TEKT5 BBS10 RAB29 SLC26A6 DCTN3 NME5 SEC61A2 CCDC146 LUZP1 DRC8 NUP35 KIF7 HIPK1 BLOC1S6 MDH1B CEP19 LCA5 DNAH10 MAP9 U2SURP MYO15A CTTN ZSCAN18 GSK3A ATP6V0D2 SSNA1 TSGA10 VCL RAPSN KIAA0753 TMEM17 WDR1 VDAC3 CYLD GABARAP CELSR3 PRPF6 CCDC66 ADCY6 YWHAQ GSTA2 SSTR3 ROM1 PLCE1 EPS15 CEP120 ABLIM1 SNAP25 KDM1A RSPH14 PROSER3 ADGB CFAP53 GNAI3 CCDC68 PDE6B EXOC5 GSTM3 APP DNAH17 AP3M2 TUBB PDE4C SCCPDH EIPR1 TTLL3 DNAAF4 MXI1 NINL PLK4 HUWE1 SPATA4 CCSAP TUBA1A DYNC2I2 LRRC49 TBX3 FBF1 GORAB DYNLRB2 NPY2R SHANK2 DNAAF19 LRRC72 TXNL1 OPN5 PNKP WDR62 CLASP1 CEP128

Column: dmm-17-052000-TableS1.xlsx-v7-static-Embryonic_Ciliome_human_synonym
Genes (71): CPLANE2 DYNC2I2 IFT22 DAW1 WHRN DNAAF11 NT5C3A OPN1MW SAXO2 PRKN DNAI3 SEPTIN9 TUBA3D CIBAR2 AWAT1 CARS1 BBOF1 KDM1A TOGARAM1 JADE1 SEPTIN6 CFAP65 GRK2 CFAP36 CYRIB RSPH14 SEPTIN2 TOGARAM2 BLOC1S6 DRC7 KATNIP DYNC2I1 HACD3 EIPR1 RIPOR2 CFAP221 CCP110 CFAP43 CCNQ ADGRV1 CEP126 TBC1D31 POMK CFAP251 ODAD3 CFAP45 DRC1 CCDC191 ODAD1 ODAD2 CEP83 OR51M1 CFAP100 CILK1 DNAAF4 DRC3 DYNLT4 ODAD4 CEP20 CLXN DYNLT2B DNAI7 CFAP44 CFAP91 CEP43 CEP162 CFAP70 SEPTIN7 DNAI4 PLPP3 CFAP210

Column: dmm-17-052000-TableS1.xlsx-v7-static-CilioGenics_Gene_Symbol
Genes (1991): CFB ZMYND10 MARK4 ANXA4 CBX5 AKT1 ARR3 MCM2 CIBAR1 CFAP96 TBCE PRMT5 GLI1 WASF3 ARMC3 PABPC1 PIK3AP1 HSPH1 SKA3 MYO5B TOGARAM1 TACC2 B9D1 MORN3 UBA1 IMMT TMEM218 PHTF1 FBF1 HYLS1 ANXA11 SPAG17 PLEKHB1 UBQLN1 CATSPERZ KIF7 NIN TEKT4 BBS4 HPD GRK7 KCNJ13 SPATA13 FMO5 TUBA1C AIPL1 RPL9 GPR22 BPHL EEF1B2 CDK10 SEPTIN6 TMEM107 NUMB CEP72 ERBIN PARP2 COMTD1 WRAP53 CTXN1 TUBD1 NDE1 PSMD11 RACGAP1 PPP2R1A TTC21A RILPL2 GET1 FOXA2 PPP1R2 SNTB2 PSMC1 MAP9 TCHP ATP6V1D CEP19 TRAF5 MAP1B ADCY5 HDAC6 ADAMTS20 PARD6A TMEM67 GLIS3 NUBP2 G3BP1 RAB35 PDE6D LRRC71 HTT SSTR3 DRD5 GMNC SNAP25 KCNH3 CYLD GBF1 VMO1 GET3 CIMIP1 ADGRV1 POR OPN5 PRKAR1A EZH2 CCT8 CCDC191 DIO1 EPS8L2 HSD11B1 TAF15 ARHGEF18 PLCE1 NAPG SLC25A31 ARHGAP35 CCDC14 TUBB4B HSPA1B SLC2A2 ATP2A3 CEP162 DZIP1L COG4 CCDC172 TRAPPC10 CLXN ABHD6 PPP1CC CYRIB ECHS1 LRRK1 DYNLT2B SEPTIN7 COPS8 FOCAD CCT2 CFAP61 LIN54 TMEM80 POMGNT1 RFX4 SPMIP6 EIF4A1 PLSCR1 RSPH3 DYNC1I2 CCDC63 TTLL5 CIMIP2C YTHDF3 RPL27 DYNLL2 FKBP8 CEP295NL ODAD3 ARF4 ONECUT1 CHP1 MITD1 FGFR3 PPP6R3 COMT CORO1B YWHAG SRGAP3 CALR CAPSL PAK2 CDKN2B UBR4 HAUS4 CASK ODF2 CFAP69 CEP192 GPSM1 ANLN ELOVL4 CKAP5 MAPKAPK5 IQCK GAS2L2 CFAP418 PARG PCDHGA6 FAM149B1 PLCH1 GSK3B ANAPC2 CFAP99 EXOC4 TEKT3 OXCT2 MAP1A ANO2 PEF1 RAB27A FOXJ1 RPS9 SORBS3 ASNS MCM4 MYO15A CFAP221 SAXO1 CHD6 ANPEP HYAL3 MORN5 AGBL5 CCDC77 RRM1 CEP78 CSNK2B SPAG16 GSTA2 WDR54 ARMC9 OGG1 NEDD4L CYB5D1 HSD17B4 NME8 NUDT21 SGPL1 TTLL1 DNALI1 MERTK DYNLRB2 CETN3 TRAPPC9 PYCR2 APMAP TOGARAM2 ACTR2 TMX2 TMEM17 CCDC28B DNAH9 NEK9 DRC4 RNF26 ATP6V0D2 PARVA ARHGAP36 GLOD4 EIF4B DCTN3 SRRT GORAB NAPEPLD DAAM1 KIAA1217 MNS1 PCNT QRSL1 CAPS2 CYP2F1 GALNT11 AKAP9 SLC12A2 FNBP1L DUSP14 CFAP251 DNAI4 DSTN RBM20 TCTN3 CKAP2L CCSAP RBM3 ATOH1 NPY2R LZIC SCLT1 FTSJ3 SPTLC1 CFAP184 TRIM3 RAB11FIP4 MTTP CFAP97 SNTN CCDC81 AMBRA1 PROM2 DNAH14 ATMIN SELENBP1 ACTC1 NUP85 SAG TUBGCP5 KIZ BBS2 MAP1S IFT27 KIF3C LRRC23 STK36 EPB41L2 ROPN1L TTLL4 CEP43 CFAP119 DYNC2H1 SMO ABCG2 RPS12 GGT7 EXOC5 EIF2S2 CRHR2 DNAI2 HAUS5 SLC9C1 TTBK2 AKNA NUF2 NCK2 PRKCB PKD2L1 RILPL1 ATP6V1A ADAMTS16 MACIR DCDC2 GPR157 ANXA7 CIMAP3 MAGI2 WDR62 AGTPBP1 PQBP1 TEKT5 TPI1 CCHCR1 EIF4H DNAH8 TARS1 ODAD1 CCNQ TBX1 RRP12 TIGAR KIF5C TBX3 NDUFA10 RER1 TPGS1 SMAD3 LASP1 CFAP299 DRC7 MAP1LC3B BBS9 RSPH4A KCNH1 TXNL1 ATP8A2 ALCAM KIF1B PRNP USP33 PACSIN1 RSPH10B2 SLC9B1 NUP37 SPA17 SNX17 UNC119 C2CD3 CFAP57 PTGER4 GOLGA3 ACTB PDE6A RPS19 HSP90AB1 SEC23B CTTN ZNF365 BBIP1 CHCHD2 FKBP1A CD9 EEF1A1 POLR3B SLC4A8 CDC73 TUBGCP3 RPL10A PRIM2 TNPO1 RAPSN DDX3X BAG4 LDHC PIAS2 CSTB KIF9 TTC21B CFAP58 RHO TPPP2 CLPX MTCL1 RAD23A SPEF1 DCTN2 SPTBN5 STOML2 CDKL5 GART IFT52 IFT88 EFCAB12 LCP2 OPN1MW2 SLC47A2 MIB1 CCDC47 DYDC1 DNAAF1 SPACA9 GNAT3 ANXA6 AK8 ABCA13 TUBE1 KDM3A CDC14B ETFB CABS1 KCNJ16 PRAF2 GLI3 CUL1 CSNK1D PTGS1 MID1 MAPK15 CCDC13 SGPP1 PPP2CA DRC5 CATSPERG LRRC18 TGFBR1 DRC3 CFAP95 KCTD17 ATXN10 PPP1R36 CEP83 TSFM STIL TF PFKP RPGRIP1 RIPK1 ARL2BP PAX8 PDE6G TAGLN2 DNAH1 PIP PBK EEF1G USP19 OPN1MW FAM229B ADPGK MAP2K1 EZR TPM3 PPIA CAPZA1 LRRC8B CCDC89 RRAD PIK3C3 DZIP1 NT5C2 NDC80 CPLANE1 RAB3IL1 ZNF474 GNB1 CATSPERB MTOR PDHB GCDH DNAAF5 TUBGCP6 DHX36 RAB10 CLRN1 GALR3 HSP90AA1 WASF1 SAV1 TMC5 RPS13 DRG1 ATF3 TUBB2B SREBF1 PRDX5 MST1 AGR3 ZNF423 ACTL7A HAUS3 DNAH5 SLC17A8 AFG3L2 FBXL13 MYG1 PROM1 SCYL1 NME5 IFT57 CD99L2 ELMOD2 IGBP1 ATG16L1 ARL13B KLHDC9 EFCAB10 CNGA1 CTNNB1 NCLN BLOC1S6 GDF5 PCM1 NOTCH4 POLA2 MCAM CNGA2 SPATA18 HNF1B CRYL1 HHIP HAUS2 GSTO1 PDE4C CNGA4 KIF14 ANKRD26 DRD2 MAL WBP2 IQCH RGS22 DNAAF11 SPAG1 PIGS CELSR3 CACNA1F E2F4 CFAP36 ATAT1 BLOC1S2 VDAC3 RUSF1 RITA1 DYNC2I1 CFAP20 ANKRD42 CDKN1A RO60 ACOT9 SPATA4 GMPPB KCNF1 SEPTIN11 INVS GIT1 DRC8 DARS1 PODXL FKBP5 GNAQ CDK11A KCNMB2 DMD MYB STPG2 CAT IFT22 AJAP1 RARS1 CEMIP2 IFT38 UQCRC2 APP TM9SF3 KIF5A CCDC68 SALL1 ATG7 DPH2 UGP2 TTC12 DNAJB6 GSTP1 IFT25 DDX59 CFAP300 PNPLA4 SLC4A1 NHERF1 LIMA1 IFIT3 EXTL2 ABHD2 CRNKL1 HSPA8 DNAJB13 CLIP1 GUCA2B WDR44 CEP131 IGF1 CIMAP1A RSPH1 KRI1 DNAH2 SQSTM1 RAPGEF3 SCAPER PSMB5 TTK TULP1 NUP62 CEP76 RTCB CACNA1C LSM5 GNAS SCNN1A RPGRIP1L CCP110 RGS14 TSC22D4 GUCA1C PTGES3 HAVCR1 CEP20 DNMBP LRWD1 HERC2 TRPV4 PLS3 RSPH14 CCDC40 CEP290 TOX3 ACLY GOLGA5 PRR29 RAB17 CEP135 HSPB1 PHC1 CPAP TMEM138 RP2 QRFPR DNAH17 LRRC45 STK10 VAPB SUMF2 U2SURP SYNE1 EHD1 VWA3B GFY CUL7 HSPBP1 XIAP CEP152 DVL1 ISLR GUCA1A RAB11B KIF11 CATSPERE NUP98 PPP2R3C PAWR DRC1 LRRC72 TRRAP CIB2 CLEC7A LYZ SLC26A6 CYP4B1 UBE2B IQUB NUCLEOLIN RGS3 C21orf58 MKS1 JAZF1 EPHX1 PRPF6 ADCY6 PGK1 DNAI3 YWHAE CSNK1E PKM MORN2 SKA2 RSPH6A DNHD1 LRRK2 CCDC61 CHD5 P2RY14 DZANK1 RANGAP1 DPY30 ALS2 AMT TBC1D32 POC1A MAP1LC3A TUBGCP2 NDUFS1 CAPS NBEA NAXE TMEM70 CNRIP1 TSSK1B KISS1R DYRK3 OPN1SW EIF5A CDH16 DIXDC1 HTR1B ATP2B4 RABL6 CP DNAH11 HOATZ ELAPOR1 ADGB KLC1 PTPN23 TMEM232 SUCLG1 TMED7 PIBF1 DIAPH1 TTLL6 GPR173 PTP4A1 OSBPL3 HACD3 MED29 RNF38 CEP170 NCALD TUBG1 LUZP1 RAB36 MYH9 RUVBL1 CAB39 NINL VCL SLC2A13 TBCCD1 DNAH12 INTU TTLL7 SLF1 STK38L PIERCE1 AK7 RFX7 CFAP100 FSIP1 LRRC40 RAB15 RABEP2 PRCD PSKH1 N4BP1 NUBP1 RIBC1 PIN1 TBC1D31 EPB41 SLK EMC3 CFAP52 PLA2G3 TTLL8 CSNK1A1 FAIM AP1M2 ERGIC1 STUB1 ZNRD2 CC2D2A AK5 ONECUT2 PDZD7 AKAP4 MROH2B UQCRFS1 MRPL4 SEC23A IFIT1 CLIC6 BBS5 POC1B SNCG MYEF2 GSTM3 FLNA WHRN PKHD1 KCNJ10 CEP97 MLF1 EPS15 TPPP3 TACC1 GDI2 RPL12 ODF2L VPS37B TSGA10 CCDC183 HNF1A RALGAPA1 DRD1 ROPN1B SNX10 FAM216B RBKS VANGL2 CFAP410 DHX9 LPAR3 EFTUD2 EXOC3 QDPR PFN2 CFAP70 SPICE1 CEP126 DNAJC12 CCDC74A DEFB1 CALU DCXR CEP89 ODAD2 CSPP1 VPS37C TTC23 HGS MACF1 RILP CCDC39 MAP2 GNB5 IFT122 TUBB3 GMPR GPI PRDX1 IFT20 WWTR1 TACR3 DNAI1 DSC2 ANXA3 DVL3 GPSM2 INHA ACTN1 OPRL1 TSPEAR OFD1 PPP5C IGF1R PRDX4 CSNK1G1 CFAP65 DNM1L NOAZFP ANXA1 RABL2B CRYAB DYNC1LI2 MINDY4 PRICKLE2 STX3 IST1 GUK1 LGALS3 NUAK1 FAM114A2 CIP2A TEX9 DDX5 KIFAP3 DAW1 SSNA1 PAM DRG2 PSEN1 TUBB LRP3 ULK4 MAP7D1 STK11 GRK1 PIK3C2A PAXIP1 LSM2 PRPH WDR38 CATSPER2 RAB3IP AP2B1 PPEF2 CCDC74B HIPK1 C7orf57 WDR47 CLGN GALR2 P4HB TEX26 COQ10A AVIL UMOD PDE6B ZSCAN18 CFAP157 STOML3 MAPT CRABP1 CFAP276 RABL2A PNKP PSMD2 AKAP3 MOGS OSBPL6 C6orf118 SKP1 GSK3A ARPP19 RTTN PDC OSBPL1A KPNB1 ATG5 RSPH9 TPRA1 SFI1 MX1 MYO5A EVC2 CERKL CCT4 GNGT1 UBE4B AQP5 VHL MT-ND4L TMEM231 STK39 RAB21 PKD1L1 DPYSL2 SPAST ACTR10 ATG14 H2BC15 GSTA1 TUBB2A EDC4 CABYR TRIM32 CEP250 CFAP92 CEP164 TRAPPC3 PACSIN2 MED31 CD82 PGK2 RYR3 BBOF1 ZIC2 CDC27 NTPCR PRPH2 ARF6 CEP120 OPN3 MYO1C PRKAR2A WDR5B TUBA3E IPO5 EHD3 PPM1L DYNLL1 YWHAQ TRIT1 ODAD4 GPBAR1 LRRC51 PSRC1 IDI1 BTF3 PPP1CB SPAG6 WDR19 CCDC33 WDR5 JPT2 PKD1 TGFB1 CSE1L AURKA SMC3 AK1 PSMC5 CENPF TCTN1 PTK2 GPC1 IQCB1 CYP51A1 PFN1 FYN NEK11 BBS12 EXOC6 GLIS2 EPS15L1 MDH1B PA2G4 SYNCRIP MAP6 MZT2A CATSPER4 MAPRE2 CRB3 KIAA0753 SASS6 NEK3 AGBL4 LIMK2 GOLGA2 NR1D1 FAM81A PSMA7 IRS1 SF3A1 DHX30 NUP93 CSTPP1 CFAP44 XPO7 HSPD1 LDHB ZBBX P4HA1 CCR6 DMAC2L RGS9BP PSME1 DCTN1 CRMP1 NEDD9 LMAN1 CNTRL CD81 CEP41 IQCE FAHD1 WDR90 VPS35 PPM1E SH3GLB1 EFCAB6 STK3 AWAT1 DYDC2 ARMC2 LAMB1 SPAG4 FLCN BEST2 SERBP1 USP36 TAFAZZIN PKD2 EFHC2 KIF22 RANBP1 B9D2 TSG101 ABRAXAS2 TXNDC15 EIF3L RETREG1 ANKS3 RAB18 CCDC66 FEZ1 STAT3 NPHP3 PTGR2 MIPEP GLG1 ELMOD3 CEP95 ATP6V0D1 LMO1 PRKACB OSR1 KIF23 NUDCD1 PPP2CB CTDSP1 CNN3 MCRS1 C22orf23 TTC6 DDX6 CDHR3 RPS14 NUP35 WDR48 CFAP47 COPB2 HSPA9 PRPF8 PSEN2 ALMS1 DRC10 SDCCAG8 PHGDH SEC24B RAB7A PTPRK ENO2 CETN2 ERP44 TBCC PTGS2 IFT140 TSPAN8 EVC CARS1 CST11 ABCE1 SEC63 RPS7 IPO7 EIF3B XPO1 TTF2 DDAH1 SPTAN1 OPN1LW DHRS3 UBXN10 HSPA4L SARS1 ECPAS CRX DHX40 SMAD2 NEK4 ARIH2 SLCO4C1 SEPTIN12 SORD PKHD1L1 GNAT2 TPD52 GUCA1B CHD4 MAPRE1 KIT SAXO6 DRC12 PSMD1 EVI2A MEIG1 HADH ERICH5 MAPRE3 DISC1 ZFP36L1 MAPK1 CEP70 RPLP2 ARL2 LCA5 KNCN CDK1 CAV1 NFE2L2 APOBEC4 HYDIN ADCK5 TUBA3D PRKAR1B CDC42 FXYD5 IFT54 CCNA1 SUFU DRC9 NME3 USH2A PIK3CG RGS9 KIAA0319 CDKN1B CCDC112 ACADM SELENOT GNAI2 ADAMTS8 ZC2HC1C HK1 PSMD3 CCDC50 ODF1 GLB1L2 NDRG1 HAUS8 FANK1 DYNLT4 TUBA4A CFAP91 DLD MAS1 GLUL CNGA3 ULK3 DDX1 ELP4 CISD3 BLNK RUVBL2 EEF1D PDAP1 ROPN1 CEP104 CEP63 PPARA CBS DYNC2LI1 RPGR RPL21 TULP4 DDX21 CFAP77 ALDOC LANCL2 CDC14A TUSC3 CYFIP2 FAM161A DNAJA4 HSPA1A LRP2BP KCNQ1 WNK1 CAPZB LRRC8E SEC61A2 CDHR1 ZAP70 EIF4G1 PLPP3 TCEA2 CES1 TSNAXIP1 STOX1 LCP1 TUBGCP4 SYNE2 CRK OGDH CLTC LPP GNAT1 ST6GAL1 NEK10 CCDC34 SRSF7 CCT3 CCDC170 SURF4 PRDX3 NGFR CRYM SLC9B2 EIF5B NACA ARIH1 PTCHD3 PPID NEDD1 PSMA6 SEPTIN4 RAPGEF2 SCCPDH HNRNPK KIAA1549 CALCR PHYHD1 FLACC1 RAN ARHGAP5 GSN CYS1 MT3 TULP2 GPR161 GRK2 RAB34 TOM1 BKGD ABLIM1 TMT1A TULP3 SMPD2 VPS45 CBL MECR DYNC1LI1 WDR35 KTN1 HSPA1L USP14 CFAP45 RIIAD1 ENAH RCSD1 CAMK2D LRRC46 CEP128 FBXO15 CFAP74 LRP2 CTSZ ROM1 PEBP1 EVI5L NUDT16L1 SLC22A4 CNTROB GLIPR2 CTNNAL1 CDC20B BBS7 WDPCP RPSA ARHGAP1 ANP32E USP8 NOTCH1 ATP4A IDE NUDCD3 TUBB6 KIF27 TUB CEP350 SH3GL1 KATNAL2 SNX9 RFX2 MTHFD1 PAFAH1B1 EIF2A TGFBR2 EML1 USP2 MYOC TOM1L2 NT5C3A CFAP210 RAB28 CIBAR2 ACTN4 IFT172 TBC1D30 STRC PKIG NR1H4 IFT81 SUSD2 AXL HSPA5 POMK PPP1R14C PRKACG CD36 HKDC1 WDR11 PDE4B ECRG4 RRH KIAA0586 KIF6 EBNA1BP2 ENTR1 CATSPERD ABCA4 PPP2R1B CUL2 ORC2 STK33 CCNO CD55 SCRN3 TUBB4A CIMAP1B GLT8D1 PLK1 KCNAB2 INPP5E C1orf53 ORC1 ISYNA1 RAB29 CFAP126 MARCHF7 BARD1 KIF19 NUP107 PIGK ARPC3 LZTFL1 SLC27A2 PPP1R7 SIAH2 ANKS6 PKP3 KDM1A SSX2IP PSPH NASP USH1C C16orf46 AHI1 TTLL3 PLCB4 LCLAT1 DLG5 ASPM HAUS7 SLC12A8 HAUS6 MYCBP2 H2BC4 ACTR3 UBR5 BIRC5 CBY1 SEC23IP POC5 UBA6 H2BC5 CLBA1 KATNAL1 MS4A5 SLC2A1 TEKT2 HIF1A CFAP206 NPHP4 ENKUR PDIA3 GOLGB1 PPP1R16A TP73 ARFGEF2 EFCAB7 KIF13B KIFC1 TMEM237 CNOT10 MYH10 PABPC1L NEURL1 TMEM141 OPN4 KIF3A SHANK2 FIGNL1 HARS1 DNAI7 PCDH15 CCT7 WDR3 CTNNA1 TENT5C LYZL4 YWHAZ NEK1 CELSR2 PIH1D2 CCDC22 EPB41L3 TXNDC9 DNAH6 THOP1 PCARE SLC75A1 FASN ANXA5 CIAPIN1 TCP11 MMAB CCDC180 MCHR1 GAPDH ATP2A2 TEKT1 OSCP1 LRGUK ADH5 GPR20 MKKS FAAH CPD MAP4 DNAH3 DNAAF4 GNAL CEP68 CFAP298 RTN4 EFHB CCDC88A ACE2 HAP1 FSTL1 VPS4A CABCOCO1 NEK8 ARL6 PAQR5 JADE1 IFT80 AK2 IFT46 PLIN3 CCDC78 CSNK2A2 MOS ALPK1 GUCY2F HABP2 TMEM43 APOO TUBA1B SEPTIN9 SPATC1 NUP214 DNAH7 HAUS1 ACAT1 PTPN11 TCF4 CAPG PPP1R42 IMPDH2 CSTF3 DCTN4 ALDH1A1 ZC2HC1A BBS1 CILK1 USP9X NEURL4 TAS2R46 LRRC59 ACTR1A ATG3 INPP5B RABGAP1L CCDC15 PPIL6 SHROOM3 NRDC WRAP73 DNAL1 PROSER3 KCTD10 FSIP2 STX8 RBX1 WDR31 MAPK3 SNRNP200 UGDH PGAM4 ETFA DNAAF10 DAB2IP LRRC20 SEPTIN2 CFAP43 ABITRAM CDC20 XPNPEP3 DNAL4 SRI PARD3 NME7 PSMC2 USP39 DYNC1H1 FHDC1 BPIFA1 MCIDAS RP1L1 YIF1B CSNK2A1 KRT13 EIF2S1 YPEL1 DLEC1 CFAP90 SAXO4 CCDC60 TESK1 MPC2 CDS1 IFT70A SLC26A3 TACR1 KPNA2 GRXCR1 UNC119B ATR FAM81B SPATA17 HMGB2 PRKAR2B FSD1L HUWE1 PRSS16 CNOT3 TTC17 BAG3 GOSR2 ASAP1 IFT74 MAN1C1 PALLD TRANK1 PFKM DPCD DYNC2I2 ACTR1B TXNDC8 ABCC4 PRPF38A CEP55 YAP1 SLC25A3 DRC11 CPLANE2 CATSPER3 LAMA5 CNP PTPRQ PRPF31 CCDC181 DYNLT1 CLDN2 AKAP7 PRICKLE3 CATSPER1 RIPOR2 SPART ANO1 VWA5A RACK1 HSP90B1 TMEM216 CHMP4B CAMK2A HSPA4 CFAP54 MOK TOPORS CCDC146 CPNE3 PTK7 CLASP1 HSD17B12 MLEC CAPN2 MMP21 EEF2 MYO7A PRKAG2 CCT5 MXI1 UBC PEX6 GUCY1A2 KATNIP ERICH3 GPR83 PACRG KIF24 NME1 ATP8A1 LRBA FSD1 CDK5RAP2 PDE1C ARFGEF1 RIBC2 FLII RAD23B DRC2 MAPKAP1 TTC29 LRRC56 LAP3 IFT43 RRAGD KIF5B ALDH18A1 TCTN2 GPX4 G6PD LRRC34 GNB1L UBA52 FBXW9 MYRIP NRXN1 ENKD1 NPHP1 NRBP1 OR51M1 EGFR KIF17 ATG12 DNAAF3 ANKMY2 SF3B2 DYRK2 GABARAP DYNLRB1 GPR88 NPM1 PRKACA PGD EIPR1 SLC25A10 RNF34 JHY GNA11 ADAM17 WDR1 IDH1 SKA1 HSPA2 CCDC17 CDV3 RRP7A NUP205 CRIP1 GNAI3 BAG6 ACADSB RSPH10B TP53BP1 DNAAF19 FOXN4 RFX3 CFL1 DNM2 IFT56 SLC44A1 PAQR3 CFAP161 MAK PTPDC1 CIMIP6 FSCB CCDC18 PRICKLE1 ARHGAP18 RPL7 MPHOSPH9 AKAP14 TPP2 ENDOU ZMYND12 CTNND1 ASRGL1 MAD2L1 CNOT9 ATP6V1C1 GUCY2D TRIP11 SPEF2 RAB11FIP3 TSC2 SRA1 USH1G STRADB MCM8 ASPH NPY5R AGBL2 TRIM59 SUB1 TTLL11 CLTB VCP GLRX3 PLK4 TAPT1 DNAJA1 IFTAP NUDC GARS1 H2AC18 DNAH10 RCAN2 DSG2 CETN1 PYCR3 ADCY3 ATP6V1B1 TKT AP3M2 WBP2NL CNGB1 RAB8A CATIP NOTO MYCBPAP PSMD5 MYCBP NEK2 PPP4R4 PTCH1 DNAAF2 KCNRG GCN1 CD151 DBT ADSS2 EFHC1 OR2Z1 SLC39A10 GLI2 ABLIM3 EIF2D ENPP5 BRCA1 CNGB3 DCLK1 CDC5L PIK3R4 CEP57 C11orf16 ANK3 TAS2R4 CFAP263 PAICS CROCC SAXO2 SNAP29 RAB23 TTC8 FOXP1 BBS10 NUTF2 HNRNPLL USP21 B4GALT1 WDR6 GRK4 SEC22B PPP4C PPP1R9A TTLL9 SPATA7 RPL35 WNK4 NSFL1C TACR2 MYO3B SENP3 LCAT SHH TBC1D7 PDLIM5 RP1 DNAAF6 CHD7 ACACA CFAP73 TSC1 CALML4 ATP5F1A RPL4 CFAP46 KARS1 GPD2 CDK20 CAD VIM H2BC10 PRKAB2 RAB1B RRAS SUGP2 CLCN4 CNOT1 SIRT2 KIF3B DNAAF8 PCGF5 LRRC49 FUZ CKAP2 CFAP53 RPL18 LRRC43 RFC4 LMNB1 TUBA1A ADCY10 MYO6 ARL3 PTPN13 PHLPP2 MACROH2A1 KLC3 CHPT1 EXOC6B SPATA6 LRRC73 HADHA TPT1 SLIRP STIP1 TAS2R43 TCP1 PHB1 TMEM177 CDH23 PCDHB15 OCRL CCT6A ADAMTS9 KIF2A PRKN PPP1CA XPO5 HTR6 RAB11A
